Paper: PMC3446358 (part 2 of 2)
Source: Rummagene, which extracts columns of genes from supplementary tables. Genes are given as human symbols even where the study used another organism, and not in the table's order.

Column: bcr3211-S1.XLS-LD_Yellow_-_KR-Gene_Name
Genes (177): AADAT, ABCD3, ADAMTS8, AFAP1L2, AKR1C3, APOBEC2, ATG12, ATP13A4, B4GALT4, BCAS4, C14orf132, C18orf54, CARD16, CDC42EP3, CEBPB, CHD1L, CHST11, CKAP2, CLDN8, CPEB4, CR2, CRLF1, CRY2, CTCFL, DAGLA, DCBLD1, DDC, DDIT4, DENND5B, DIO2, DLL1, DLX1, DTX2, ELL, ELOC, EMX1, ESRRG, ETNK2, FAM216A, FEM1A, FGF18, FGFRL1, FMO5, FOXJ2, FOXN3, FZD4, GAL, GBA1, GCOM1, GLUL, GPAT4, GPR6, GRHL2, GSE1, HBEGF, HEY1, HHEX, HOPX, HPCAL1, HSPH1, IGSF11, IGSF5, IMPA2, ING1, IQCB1, ITPRIP, JADE1, KCNJ11, KCNK1, KDM3A, KIAA0513, KLF9, KLHL26, LAMA3, LIFR, LOX, LYAR, MAMDC2, MAML2, MAP1A, MAP1B, MBOAT2, MED17, MFSD6, MRPS6, MSX1, MSX2, NACC2, NADK2, NCR3LG1, NEBL, NEO1, NFIC, NIBAN2, NTAQ1, ONECUT2, OSBPL5, P4HA1, PACSIN2, PAG1, PDGFA, PDZD2, PGR, PHLDA1, PIAS1, PKD2, PLAAT1, PLIN3, PLXNA1, PNMT, PPP1R13B, PPP4R3A, PRKAG2, PTGER4, RAB20, RAB29, RAB6B, RCOR3, RFTN1, RGS2, RHOB, RIOK1, SACS, SAG, SCNN1G, SERPINA3, SETBP1, SGSM1, SHROOM3, SLC18B1, SLC25A15, SLC2A3, SLC35C1, SLC37A2, SLC41A2, SLC5A3, SLC6A6, SLCO2A1, SNAPC1, SNF8, SNX33, SOCS2, SOX9, SPIN1, SPINK13, SPINT3, SPTSSA, SSBP2, STK39, SULF2, SV2B, TACC2, TENT4A, TENT4B, TENT5B, TENT5C, TGFBR3, THOC5, THY1, TMEM158, TMEM37, TMEM61, TMEM80, TMEM8B, TNFAIP3, TRA2B, TRIB1, TRIM24, TRIM48, TRIM51, TUBA3C, UGP2, VEZF1, WDR45B, ZBTB6, ZFYVE27, ZNF26

Column: bcr3211-S1.XLS-LD_Green_-_WT_KR-Gene_Name
Genes (378): ABCB10, ABCC8, ABHD6, ABLIM3, ABTB3, ACBD7, ACOT11, ACOT6, ACOX1, ACSL1, ACSL3, ADARB1, ADCY1, ADGRA2, ADRB2, AEN, AFF3, AFMID, AGAP1, AGO2, AKAP13, AKR1D1, AMD1, AMMECR1L, AMOT, ANKRD24, ANKRD28, ARMC12, ASAP2, ASB9, ATAD2, ATG101, ATP1A1, ATP5ME, B3GAT1, B3GNT2, BBS1, BCCIP, BDNF, BICD2, BIRC3, BNIP3, C3orf70, C9orf152, CA12, CA4, CACNA1I, CALB2, CALD1, CAMSAP1, CAPN7, CBFA2T3, CBFB, CBLB, CBLL1, CCDC15, CCDC86, CCND1, CD52, CD59, CDC25A, CDK5R1, CEBPD, CEBPG, CFAP20, CHAC1, CHMP1B, CHN2, CHST1, CHST10, CHST3, CHSY1, CIART, CLCC1, CLIC4, CLMN, CLPTM1L, CMTM7, COPRS, CORO2B, CREB3L2, CSRNP1, CTDSPL, CTPS2, CXCL12, CYRIA, DDX24, DEAF1, DEFB132, DEGS1, DENND2B, DGLUCY, DNAJB4, DTL, DYNC2I1, DYNLL1, EAF2, EGFLAM, EGFR, EIF4A3, ELFN2, ELK1, ELOVL5, EP400, ERICH1, ERN1, ETS2, EZR, F3, FAM107B, FAM53B, FCRLB, FERMT2, FGF9, FHDC1, FHL3, FJX1, FKBP5, FLVCR2, FMNL2, FNDC3B, FOXC1, FOXO1, FOXO4, FOXP4, FRMPD1, FZD1, G6PC1, GAS6, GCLC, GINS2, GJB2, GJB6, GLRX, GMPR, GNA12, GOLPH3, GOT1, GPC4, GPR161, GPSM2, GRB10, HBA2, HERC5, HES2, HIF1A, HK2, HOMER2, HSD11B2, HSPA2, HSPA6, IL20RA, IMPDH1, INIP, ITPKA, JAG1, KBTBD11, KCNG1, KCNJ4, KCNK13, KCTD3, KDF1, KHDRBS3, KIAA0040, KIAA0232, KLF15, KLF4, KLK4, KRT72, KRT73, L3HYPDH, LAD1, LCMT1, LDLRAD4, LEF1, LHFPL6, LRIG1, LRRC31, MAFB, MAN1A1, MAP3K3, MARVELD3, MAT2A, MERTK, MICAL2, MMP25, MPHOSPH10, MPRIP, MRAS, MRFAP1, MSRB1, MTMR9, MTNAP1, MTSS1, MYC, MYO10, NAGK, NAMPT, NAP1L4, NAV2, NBPF10, NBPF20, NDRG1, NET1, NETO2, NEURL1B, NFIL3, NFKBIA, NHS, NIPAL3, NOL3, NOP16, NOTCH2, NPTX1, NTRK1, NUPR1, OGFRL1, OPRL1, OSBPL6, OTULINL, OXSR1, PACSIN1, PDK4, PDLIM1, PDXP, PFKFB3, PFKFB4, PHACTR3, PHETA1, PI15, PIERCE2, PIK3CB, PIM2, PIP5K1B, PKD2L1, PKNOX2, PLA2G10, PLA2G4E, PLAUR, PLCB2, PLCG1, PLCXD1, PLD6, PLIN2, PMAIP1, PPM1H, PPP1CB, PPP1R14C, PPP2CB, PPP3CC, PPTC7, PRICKLE1, PRKAB2, PRLR, PTGER2, PUS1, PXMP4, PXYLP1, RAB11FIP1, RALBP1, RANBP3L, RAP1GAP2, RAPGEF2, RASD2, RASGRP1, RASSF2, RBM24, RBP2, RBPMS2, RCAN1, RCL1, RGCC, RHOU, RNF14, RNF217, RNF24, RPF2, RPS6KA5, RYR3, S100A13, S100P, SCML1, SCRG1, SCRN1, SEC14L2, SEMA6A, SEPTIN4, SEPTIN5, SERPINE2, SETD7, SGK1, SGPP2, SHANK3, SLBP, SLC16A9, SLC22A23, SLC22A5, SLC25A17, SLC25A18, SLC25A25, SLC26A11, SLC26A3, SLC2A1, SLC31A2, SLC39A14, SLC41A1, SLC5A6, SLCO4A1, SMCO4, SMOX, SNTB2, SNX30, SP110, SPAG4, SPATA33, SPSB1, SRGAP1, SRGN, SRPK2, SRSF7, ST3GAL1, STAT5A, STMN3, STOM, SYBU, TAF5L, TBC1D20, TBC1D8, TDRD9, TESC, TEX10, TFCP2L1, THAP7, TIPARP, TIPE3, TLCD3A, TMEM266, TMEM43, TMEM63C, TNFRSF10B, TNFRSF21, TNIP2, TOR1AIP2, TP53RK, TPRA1, TRAF5, TRIM35, TRNP1, TSC22D1, TSC22D3, TSPAN3, TTC39B, TUBA3D, TUBA3E, UBASH3B, UCK2, URB2, USP37, UTS2B, VAV2, VCF1, VCL, VDR, VEGFA, VLDLR, WHRN, YTHDF1, ZBTB16, ZCCHC14, ZDHHC14, ZFYVE21, ZHX1, ZMYND19, ZNF189, ZNF215, ZNF280C, ZNF541, ZNF57

Column: bcr3211-S1.XLS-LD_Violet_-_WT-Gene_Name
Genes (260): ABCC2, ADAM10, ADAM19, ADCY6, AGPAT2, AGR2, ANKMY2, ANKRD34A, ANXA9, APAF1, ARID5B, ARMCX2, ASS1, ATF5, ATOSB, ATP2A3, ATP8B1, B3GNT8, B9D2, BACE1, BATF, BAZ2B, BHLHE40, BMP4, BMP7, BNIPL, C12orf76, C14orf93, CACNB3, CAPN5, CASKIN2, CCDC117, CCDC120, CD2AP, CD36, CDC42EP1, CDKN1B, CDS1, CEACAM6, CERS5, CFAP206, CNGB1, CNNM4, CPEB3, CRIM1, CTSV, CUL4B, CYB561D1, CYFIP2, DBP, DBT, DIO2, DIPK1B, DMD, DOCK11, DYRK1B, EIF4G2, ENC1, EPAS1, EPHB3, ERBB2, ERBB3, ESRP1, FAM110A, FAM13A, FBRS, FBXO32, FEZ1, FGFR4, FOXD2, FOXN4, FRMD4A, FRRS1, FUT2, FXYD3, FZD2, GATA5, GCNT2, GNAI1, GPR37, GRAMD2B, GRB7, GTPBP3, H2AC6, H2BC21, H2BC5, HACL2, HBP1, HCAR1, HDAC9, HERPUD1, HIP1R, HOXB2, HOXC9, HSPA1A, HSPE1, IFIT1, IGDCC3, IGFBP5, IGFL1, IGSF3, IQCN, IRF2BP2, IRF9, JUP, KAZALD1, KCNJ13, KCNK2, KCNMB1, KCTD15, KDM2A, KDM5B, KDSR, KEAP1, KHNYN, KIF21A, KLF6, KLRG2, KRT18, LAMB3, LAMP2, LDAF1, LMNA, LMTK3, LY6G6C, MALL, MB21D2, MEF2D, MEIS2, MICB, MKNK2, MOB3B, MST1R, MTREX, MYADM, MYO5B, MYORG, NAB2, NDST4, NEK8, NPEPPS, NR2F2, NREP, NTN4, NUAK2, NYNRIN, OAS1, OAT, ODAM, OS9, PBX1, PCED1B, PDE8B, PGR, PHF14, PHLDA1, PIK3IP1, PILRB, PIP4K2A, PKIB, PKNOX1, PLA2G4F, PLAAT4, PLPP2, PLPP3, PLPPR2, PPP1R15A, PPP2R2B, PRAME, PRPS1, PRSS22, PRSS8, PTPN12, PYGL, RAB11FIP4, RAB17, RAB20, RADX, RAP2C, RBM47, RERG, RERGL, RHBDF1, RHOBTB1, RHOV, RNASEL, RND3, RORC, RPP25L, RSRP1, RTKN, RTN4, SAT2, SATB1, SELENOP, SEMA3C, SERTAD1, SERTAD3, SIRT4, SIRT5, SIX5, SLC25A29, SLC2A6, SLC35A1, SLC38A2, SLFN11, SPACA6, SPRR3, SPTSSB, STK26, SULF1, SULT2B1, SUOX, SYNC, SYT3, TAC3, TACSTD2, TBX2, TBX3, TCEAL8, TGFB3, TGIF2, TJP2, TM4SF1, TMEM154, TMEM44, TMEM79, TNNC1, TOB1, TP53INP1, TRAF4, TRIM3, TRIM8, TSC22D4, TTC14, TTYH1, TUBB3, TXNIP, USP12, VIPR1, VPS37C, WSB1, ZBTB7A, ZCCHC24, ZMYND8, ZNF385A, ZNF432, ZNF552, ZNF558, ZNF616, ZNF627, ZNF630, ZNF701, ZNF823, ZNF827, ZNF836, ZNF841, ZNF91, ZSCAN31, ZSWIM1

Column: bcr3211-S1.XLS-LD_Orange_-_KR-Gene_Name
Genes (88): ABTB1, AHNAK2, ALDH3A2, AMY1C, ANXA1, ARFGEF1, ARHGAP10, ARHGEF16, ARMCX3, BMF, BRWD1, C1QTNF6, C6orf141, CAB39L, CBX6, CCDC9B, CCR2, CDH10, CGN, CHST15, CXCR4, DIP2B, EEIG1, EHD1, FAM167A, FBXO2, FGFR3, FHL2, FLRT3, FUT4, GNAT3, GNG11, GPKOW, GRAMD4, HEY2, HIVEP1, ITPRIPL2, KIF16B, LEO1, LIPG, LYPD6B, MBOAT1, MIDN, MS4A7, NOD2, P2RY6, PALMD, PDE4B, PDZRN3, PEDS1-UBE2V1, PLD1, PLEKHH3, PLS1, PLXNB1, PPP2R3A, PRAG1, PRKCH, PTK6, RAD23B, RARA, REPIN1, RETREG1, RND1, SALL4, SASH1, SH3RF1, SH3RF2, SLC16A14, SLC2A5, SPRED1, ST6GALNAC2, SVIL, SYTL2, TBC1D9, TGIF1, TIMP2, TMEM86A, TMPO, TNFRSF19, TNFRSF25, TP63, TPST2, TRAK1, TSKU, YPEL2, ZNF384, ZNF433, ZNF750

Column: bcr3211-S1.XLS-LD_Red_-_WT_KR-Gene_Name
Genes (202): ABHD17C, ANKRD30A, AQP11, AR, ARHGEF2, ATOSA, ATP2B4, ATP6V0A4, ATXN1, B3GNT3, BAMBI, BCAR3, BCAS1, BCL3, BCL9L, C11orf52, C1orf116, C2CD2L, CABLES1, CAMK2G, CANT1, CASQ2, CCDC170, CCDC51, CCL2, CCNG2, CCNO, CCPG1, CD55, CDV3, CERK, CHRM1, CITED2, CLDN1, CLDN23, CRACDL, CRISPLD2, CROT, CSF2RA, CX3CR1, CXXC5, CYBRD1, CYP1A1, CYP1A2, CYP1B1, CYSRT1, DCPH1, DENND2D, DLG2, DLG3, DNAJC22, DNMT3B, DOK4, DST, EDN1, EFNA1, EFNB2, EHF, ELF3, ELF5, EPB41L5, EPHA1, EPN3, ESR1, F7, FAM110A, FAM110B, FAM167A, FAM241A, FCHO1, FGFBP1, FOXA1, FRAT2, FRMD6, FYCO1, GATA3, GATAD1, GJB5, GRHL3, HES1, HOXC8, HYAL1, ID1, ID2, ID3, IGSF9, INAVA, IRF2BPL, KCNK6, KLF5, KRT80, KYNU, LAMA5, LFNG, LIN28A, LMBRD1, LMCD1, LMO4, LPAR5, LRATD2, LURAP1L, MECOM, MEGF9, MISP, MYRFL, NCOA3, NFE2, NFKB2, NFKBIZ, NME6, P2RY2, PATJ, PAX9, PDGFB, PGM2L1, PHF20, PHF21A, PHLDA2, PHLDB1, PHOSPHO2, PIK3R3, PLAU, PLEKHA2, PLEKHA6, PLK2, PMEPA1, POU2F3, PPARG, PPFIBP2, PRKCD, PSTPIP2, PTPN13, PWWP2B, RAP1GAP, RBBP8NL, RCOR2, RFX5, RIPOR3, RMND1, RNF144B, RNF43, RP2, RXRA, SCARA3, SCHIP1, SEMA3F, SERTAD4, SHROOM2, SLC11A2, SLC15A3, SLC40A1, SLC52A3, SLC6A9, SLC7A2, SMAGP, SOX13, SOX2, SPDEF, SPOPL, SPTLC2, ST6GAL1, STC1, STX3, SWSAP1, SYNPO2L, TACC1, TAOK2, TAOK3, TDRD5, TEF, TESK2, TFAP2A, TFAP2B, TFAP2C, TJP3, TMEM139, TMEM40, TMEM45B, TNFAIP8, TRIL, TRPS1, TUFT1, TXNRD1, VASN, VAV3, VTCN1, VWA1, WWP1, XBP1, XG, YPEL5, ZBED5, ZBTB42, ZMIZ1, ZNF175, ZNF217, ZNF350, ZNF467, ZNF613, ZNF615, ZNF823, ZSWIM4

Column: bcr3211-S1.XLS-LI_Blue_-_WT-Gene_Name
Genes (181): ACKR3, ADCY9, AHNAK2, ALDH1A3, APCDD1, AQR, ARID5B, ARPC1B, ATP1B1, BACC1, BACE1, BMP7, C2CD5, CCDC77, CCNDBP1, CCNO, CDK5RAP2, CEACAM6, CENPV, CERK, CHRM1, CLK3, CLTCL1, CSF2RA, CSK, CYB5D1, CYP1A2, DBNL, DDX56, DECR1, DET1, DIS3L, DNAJA4, DNALI1, DPY19L1, DUT, EDC3, ELF3, ELF5, ELMO3, EML3, ENTPD8, EPB41L5, EVPL, EYA2, FAH, FAM110B, FAM133A, FAM174B, FBXO4, FCGRT, FGF12, FGFR4, FNBP1L, FRAT2, FXYD3, GALK2, GATD3, GCOM1, GEMIN8, GGACT, GGCT, GRK4, GTF2IRD1, GTPBP6, HDDC3, HES6, HNRNPDL, HOXA5, HOXB7, IL17RC, INSYN2A, INTS15, IRX4, ITGB1BP1, KBTBD11, KLF13, KLHL35, LANCL2, LMO2, LRIG3, LRRC28, LURAP1L, LY6G6C, MAP2K5, MB, MEIS2, MRPL46, MRPS11, MRPS21, MST1, MTARC1, MTHFR, MTMR10, MTURN, MUC20, MYH14, MYO5C, NDRG2, NDUFAF1, NEDD4, NEK8, NOD1, NUDCD3, OAT, OGDH, PADI3, PARP16, PDS5B, PEPD, PEX11A, PGM2L1, PIERCE1, PIGB, PLA2G10, PLA2G4B, PLCG2, PLEC, PLEKHG4B, PLLP, PLXNA1, PNCK, POLM, POM121C, PPIP5K1, PRKAR1B, PSCA, PTK6, RAP1GAP, RAPGEFL1, RGCC, RGMA, RP9, RPAP1, RPL4, RPLP1, RPS23, RSL24D1, RTN4, S1PR5, SCUBE2, SELENOS, SH3PXD2A, SIN3A, SIRPA, SKIC8, SLC24A1, SLC41A3, SLC7A2, SLTM, SMAD6, SNUPN, SORBS2, SOX9, SPIRE2, ST6GAL1, STARD13, STEAP2, STMN3, STOX1, SUSD2, SYNC, TBATA, TBC1D2B, TCF12, TJP3, TMEM44, TPK1, TSPEAR, TYRO3, TYW1B, UBE2Q2, UBL7, VAV3, VPS37D, WNT3A, ZDHHC1, ZDHHC4, ZNF106, ZNF512, ZNF770

Column: bcr3211-S1.XLS-LI_Yellow_-_KR-Gene_Name
Genes (78): ABCA1, ABCA3, ADGRL2, AGPAT4, AIF1L, ANKMY2, AQP11, ARHGDIB, ATP7B, BZW2, C6orf141, CCZ1B, CD44, CDC50B, COBL, COQ8B, CORO2A, CRACR2B, CRAT, CRYM, CXCL14, CXXC4, DLX5, DMTF1, DOK4, DSP, FAM13C, FAM221A, FLRT3, GNMT, HBA1, HBA2, HIBADH, HMGB3, IRS1, ITPK1, KCNV1, KIF16B, KITLG, LINGO4, LIPF, MAN1A1, MAST4, MDGA2, MTA3, NLGN1, NOS3, PC, PDE4B, PDIK1L, PIK3R1, PLCB1, PLCXD1, PLEKHA2, PLK2, RAP2C, RHOV, RIPPLY3, RMND1, RPL9, RTN1, S100P, SERPINB1, SGCE, SGPP2, SLCO3A1, SMPDL3A, SPOPL, SPRED1, TC2N, TIA1, TMEM106B, TMSB10, TMTC2, TNFRSF19, TSPAN13, VPS41, ZNF268

Column: bcr3211-S1.XLS-LI_Green_-_WT_KR-Gene_Name
Genes (142): ACSS1, ALCAM, APOD, AR, ARL4A, ATP2A3, ATP6V0A4, ATP6V1C2, ATP9A, B3GALT4, BAMBI, BMF, CCPG1, CCT6B, CD36, CDK13, CGNL1, CKMT1A, CKMT1B, CLDN22, CLDN3, CNGB1, COL17A1, CTNND2, CTSC, CYP1A1, DIPK2A, DMD, DNAJC17, DNAJC30, DTX2, ELAPOR1, ELAPOR2, ESR1, EVL, EXOSC10, FAM13A, FAM20C, FBP1, FGFR3, FIBCD1, FMO1, FMO4, FOXN3, FOXN4, FSTL5, FUT2, FUT4, GATA5, GNAT3, GRB10, GSDME, GTF2I, GTF2IRD2B, HEY1, HEY2, HYAL1, ICA1, ID2, IGFBP5, IL12A, KCNF1, KCNK2, KCNK6, KCNMA1, KLK10, KNSTRN, LARGE2, LCMT2, LEF1, LEO1, LFNG, LGALS3BP, LMO3, LRRC26, MAFB, MAGEA10, MAGED2, MAGEE1, MDK, MEGF9, METTL27, MYLK4, MYRIP, NCAM2, NIBAN1, NME4, NR2F2, NREP, OLFM1, PCDH17, PCP4, PGR, PHF14, PIP, PIWIL4, PRODH, PTGR1, PVALB, PYCARD, RAC2, RADIL, REEP1, RERGL, RHOB, RHOBTB1, RHOT1, RORC, SELENOP, SERHL2, SGK1, SIPA1, SLC16A14, SLC1A6, SLC25A29, SLC49A3, SLC66A3, SNX13, SOCS2, SOX2, SPG11, SQOR, ST6GALNAC2, STXBP6, SULF1, SVEP1, TCEAL9, TDRD5, TFF3, THBS1, TINCR, TMEM86A, TOX3, TP53BP2, UAP1L1, UPK3B, VASH2, WDR72, XBP1, ZBTB7C, ZNF217, ZNF296

Column: bcr3211-S1.XLS-LI_Violet_-_WT-Gene_Name
Genes (138): ACER3, ACOX2, ACYP1, ADAM9, AKIRIN1, ANKRD22, ANXA3, ATF3, BAG3, BAIAP2L1, BCHE, BLCAP, BNIP3L, BZW1, C1GALT1, C1orf21, C3orf52, CAPN13, CCNYL1, CD47, CD55, CD68, CDH8, CSRNP1, CTSL, CTXN1, CXCR4, DDIAS, DHRS2, DIPK1A, DNAJB9, DNAJC10, DNASE1L1, DRAM1, DSC2, DST, DUSP3, DYNLRB1, DYNLT3, ELL2, ELOVL4, EMC1, ENPP1, ERO1A, ETNK1, EZR, FAM43A, FLRT3, FOS, GAGE12D, GAGE12F, GAGE8, GALNT1, GFOD1, GINM1, GLRX, GPR180, GUCY1A2, HACD1, HERPUD1, HLA-B, HOPX, HOXC4, HOXC6, HYOU1, IFNGR1, IGFBP7, IGSF3, INPP5J, ITGB5, JUN, KLF4, KYNU, LARP1B, LDHA, LDLR, LEMD1, LGALS8, LITAF, LRATD2, LRP2, LRRN1, MAP7D1, MGAT4A, MUCL1, NETO2, OSTM1, P4HA1, PAWR, PCDHB5, PEDS1-UBE2V1, PFKP, PGK1, PHLDA2, PLPPR4, PLS1, PPP1R14C, PPP1R3C, PTK7, PVR, PYGL, RCAN1, RPL36A, S100A1, SCARA3, SCIN, SLAMF9, SLC30A1, SLC45A3, SLC46A3, SLC7A6, SLCO2A1, SNAI2, SORL1, SPAG1, SPRED2, SPRY2, STC1, TCHHL1, TDP1, TENT5A, TENT5C, TM4SF4, TMBIM1, TMEM63A, TNFRSF11B, TNFRSF12A, TSC22D2, TSPAN15, TSPAN5, UGT3A2, UQCC1, VCX, VCX3B, XAGE1B, YBX3, ZBTB5, ZSWIM6

Column: bcr3211-S1.XLS-LI_Orange_-_KR-Gene_Name
Genes (127): ABCA13, ACOT7, ADA, ADCY3, ADGRF1, AK3, ARHGAP44, ARHGEF10, ASIC1, ASMTL, ASS1, B4GALT5, BACE2, BMP1, CAVIN1, CCND1, CD24, CERCAM, CFAP300, CIB2, CLDN23, COXFA4L3, CPNE1, CREB5, CYTH3, DGLUCY, DLX1, DMAC1, ELOC, EMP3, EPB41L3, EPDR1, ERMP1, ERP27, EXTL3, FAM216A, FGD5, FGFBP1, GALNT10, GAS6, GLDC, GPSM1, GSDMD, H2BC12, H4C14, HACD2, HEG1, HELZ2, HERC2, HSPA1B, IFITM1, IGFBP4, IL6R, INAVA, ISM1, ITPRIPL2, KBTBD11, KRT18, KRT23, LAMB1, LARP6, LGI2, LRP8, LYN, MAGEC2, MALL, MAP1LC3B, MMP9, MPDZ, MSX1, MTERF3, NMNAT2, NPAS1, NPR3, NXN, OAS3, OSBP2, PAPSS2, PAQR7, PARP4, PARP9, PDZD4, PFKFB3, PLAAT4, PLGRKT, PLPP6, PLSCR1, PMP22, PPP2CB, PRNP, PRPS1, PRRX2, PSIP1, PSMB8, PUM3, PXDN, RANBP6, RBPMS2, RCL1, RDH16, RLN2, RND3, RNF24, RPL34, RYR1, SDCBP2, SEC14L1, SEL1L3, SELENOM, SERPINE2, SH2D4A, SH3KBP1, SKAP1, SMARCA2, SNAPC3, STK3, TGFBR3, TIMP2, TMEM98, TNNC1, TNNT1, TPM2, TTYH1, TUSC3, VCX2, ZMYM6, ZSWIM4

Column: bcr3211-S1.XLS-LI_Red_-_WT_KR-Gene_Name
Genes (226): ABCC11, ABCC3, ACER3, ACTA2, ACTG1, ADM, AFAP1L2, ANGPTL4, ANKRD1, ANO6, ANTXR1, ANXA1, ARHGEF6, ASPH, BEX5, BIRC3, BPGM, BPNT2, C10orf67, C1QTNF6, CALB2, CALD1, CAMK1D, CAMK2N1, CAMP, CAPN14, CASP14, CCL2, CCL28, CCN1, CCR2, CD63, CDC42EP3, CDH10, CDKN1A, CDKN2B, CEMIP2, CKAP4, CLCA2, CLDN1, CLEC3A, CLTB, CLU, CMTM7, CNN3, COL12A1, COTL1, CPA4, CRY1, CSRP1, CST6, CTNNAL1, CX3CR1, CXADR, CYP4X1, CYP4Z1, DAB2, DEFB103B, DEGS1, DMPK, DNM1L, DOCK5, DSC1, DTNA, DUSP1, DUSP14, DUSP5, DUSP6, DYSF, EDARADD, EEF1A2, EGLN3, ENO1, EPAS1, ERRFI1, ETV5, EXT2, F2RL1, FAM25A, FAS, FBXO32, FHL2, FJX1, FNDC3B, FPR3, FST, FSTL1, FXYD5, GABARAPL1, GADD45A, GAL, GBP1, GCNT1, GEM, GM2A, GOLM1, H1-2, H2AC18, H2AC19, H2AC20, H2BC21, H4C8, HBEGF, HOXC13, HSPA13, HSPB8, ID3, IER5, IFI27, IFI6, IFIT1, IFIT2, IRF9, ISG15, ISG20, ITGA2, ITGA5, ITGB1, ITM2A, ITM2C, IVL, KIAA0513, KIF5C, KRT80, L1CAM, LAMC1, LIMCH1, LIPA, LIPG, LYPD6B, MAGED1, MAP3K20, MATN2, MGLL, MGP, MPZL2, MT2A, MUC15, MX1, MYL9, NABP1, NRIP3, NTN4, NUAK1, NUPR1, OAS1, OASL, OCRL, OLR1, OSGIN1, PAGE4, PAM, PFN2, PGLYRP2, PHLDA1, PI3, PINK1, PKD1L2, PLAC8, PLS3, PLXDC2, PPM1H, PRKCA, PROCR, PRSS23, PTGER3, PTGFRN, QPCT, RAB31, RAI14, RBMS1, RBMS2, RGS20, RIPOR3, RRM2, S100A8, S100A9, SAMD4A, SASH1, SAT1, SCCPDH, SCHIP1, SDCBP, SERPINA3, SERPINA6, SLC25A18, SLC9A7, SLPI, SMARCA1, SNRPN, SNURF, SPAG4, SPRR1A, SPRR3, SPTSSB, SYTL2, TAF9B, TCEAL2, TCP11L1, TGFB3, TIMP1, TIPARP, TM4SF1, TMEM40, TNC, TNFRSF10B, TNFRSF21, TRIM29, TRIM6, TRIP6, TSPAN1, TSPAN4, TUB, TUBA4A, TUBB2B, UBASH3B, UBE2L6, VCX3A, VDR, VWA5A, WNT5A, WT1, XAGE1A, XAGE1B, ZC3H12C, ZYX
